Source: Rummagene, which extracts columns of genes from supplementary tables. Genes are given as human symbols even where the study used another organism, and not in the table's order.

Genes (25): AURKA, AURKB, BIRC5, BLM, CCNE1, CDC25A, CDK1, CDKN2A, CENPE, CHEK1, EZH2, FANCA, HMMR, IKBKB, KIF11, KIF2C, KIF4A, MCM7, MELK, MKI67, RAD54L, TK1, TTK, UBE2C, VEGFA
Column: CAM4-7-1896-s003.docx-0-GENE
Caption: and Methods. We therefore selected 26 genes that could potentially be inhibited pharmacologically (Table **S2**)  Table S3. Association with progression free survival (PFS) and overall survival (OS) of the identified hub proteins  Click here for additional data file

Genes (131): ADAMDEC1, AIM2, ANGPT2, ARL4C, AUNIP, AURKA, AURKB, BIRC5, BLM, BOP1, BUB1B, CACNA1A, CBS, CCNA2, CCNB1, CCNB2, CCNE1, CCNE2, CDC20, CDC25A, CDCA3, CDCA8, CDH18, CDK1, CDKN2A, CDYL, CELSR3, CENPA, CENPE, CENPF, CEP55, CHEK1, CKS2, COL13A1, COL9A1, CR2, CRABP2, CXCL13, DBN1, DENND4B, DEPDC1, DTL, ECT2, EGFL6, ERCC6L, ESM1, ESPL1, ESRP1, EZH2, FANCA, FOLR1, FOXM1, GGCX, GINS4, GMEB2, GPR19, GPRC5B, GPSM2, H2AC11, HELLS, HJURP, HMMR, HTR3A, IKBKB, INHBE, KCNMB3, KIF11, KIF14, KIF15, KIF18B, KIF20A, KIF23, KIF2C, KIF4A, KIFC1, L1CAM, LAMP3, LDB1, MAP4K1, MCM10, MCM4, MCM5, MCM7, MELK, MKI67, MSTO1, MTHFD2, MX2, MYL11, NCAPG, NCAPH, NEIL3, NR2F6, NSD2, NUSAP1, OASL, OLFML2A, PLXND1, POU2F3, PRC1, PRSS1, PTH2R, PTTG1, PTX3, RAB1A, RAD54L, RECQL4, RNASEH2A, SAC3D1, SCRIB, SLC2A4RG, SLC6A8, SMC4, SORT1, SPC25, STC2, SYT11, TACC3, TIMELESS, TK1, TPX2, TROAP, TTK, TYRP1, UBE2C, UNC5B, VEGFA, ZIC1, ZNF257, ZNF93, ZWINT
Column: CAM4-7-1896.nxml--Gene_symbol
Caption: for the identified druggable hubs were found to be amplified in ovarian cancer (Table **2**)  Molecular alterations of the identified hub proteinsGene NameEZH2RAD54LAURKAKIF2CBIRC5UBE2CBLMCHEK1MKI67MCM7KIF4ACDK1TTKMELKKIF15CENPEAURKBKIF11

Genes (16): AURKA, AURKB, BIRC5, BLM, CDK1, CENPE, CHEK1, KIF11, KIF15, KIF2C, KIF4A, MCM7, MELK, MKI67, RAD54L, TTK
Column: CAM4-7-1896.nxml--311_Ovarian_serous_cystadenocarcinoma_samples

Genes (18): AURKA, AURKB, BIRC5, BLM, CDK1, CENPE, CHEK1, EZH2, KIF11, KIF15, KIF2C, KIF4A, MCM7, MELK, MKI67, RAD54L, TTK, UBE2C
Column: CAM4-7-1896-s004.docx-0-Gene_Name
Caption: ovarian cancer. Interestingly, these two genes strongly associate with worse prognosis for OS (Table **S3**)  Figure S1. Protein‐protein interaction network of the 130 deregulated genes associated with detrimental prognosis  Click here for additional data file

Paper: PMC5943485
